Source: Rummagene, which extracts columns of genes from supplementary tables. Genes are given as human symbols even where the study used another organism, and not in the table's order.

Genes (18): ANKRD31, CDK2, DDX4, H1-6, HORMAD1, KASH5, MAJIN, MLH1, SCML2, SOX9, SPDYA, SUN1, SYCE1, SYCP1, SYCP3, TERB1, TERF1, TEX12
Column: 44318_2025_528_MOESM1_ESM.pdf-2-Antibody

Paper: PMC12488978
